Paper: PMC8469848
Gene lists read by software from the paper's tables and supplementary files (Rummagene). Names were converted to human gene symbols, whatever the organism studied; row order is not kept.

Column: cancers-13-04696.nxml--Target
Caption: molecules important for prostate cancer and show potential as an anti-cancer agent (listed in **Table 1**)  List of cholesterol-lowering drugs, their targets and cellular function with emphasize on particular statin typeHMGCRSLCO2B1DNAJA1SCAPTubulinSCAP-INSIGNinteractionSec23/24(COPII vesicle)PhosphodiesteraseAR
Genes (5): SCAP, DNAJA1, SLCO2B1, HMGCR, AR
